Source: Rummagene, which extracts columns of genes from supplementary tables. Genes are given as human symbols even where the study used another organism, and not in the table's order.

Genes (19): NEUROG1, NAMPT, EZH2, NCOR1, KMT2D, IL22, RELA, ZNF217, ESR1, IL18RAP, ALOX15, IL1A, CTNNB1, ANG, S100A7, NMNAT1, CEBPA, IL1B, IL17A
Column: oncotarget-06-39865-s002.xlsx-S6-Upstream_Regulator
Caption: those criteria, we identified 1,931 lncRNAs that represent the potentially relevant lncRNAs in EEC (**Supplementary Table 1**)

Genes (18): SP1, TNFRSF12A, PRKCI, PDCD4, IL1B, ESR1, SMAD2, CTNNB1, NEUROG1, IL22, KRT14, ALOX15, FOSL1, PRKD1, PRKCA, HNF4A, MMP1, SND1
Column: oncotarget-06-39865-s002.xlsx-S7-Upstream_Regulator
Caption: those criteria, we identified 1,931 lncRNAs that represent the potentially relevant lncRNAs in EEC (**Supplementary Table 1**)

Genes (5): IL1A, IL22, COL18A1, ZNF217, PPRC1
Column: oncotarget-06-39865-s002.xlsx-S8-Upstream_Regulator
Caption: those criteria, we identified 1,931 lncRNAs that represent the potentially relevant lncRNAs in EEC (**Supplementary Table 1**)

Genes (15): FBXW7, TP53, FGFR4, MSH6, KMT2C, ATM, KRAS, BRCA2, KDM6A, CTNNB1, PMS2, STAG2, KMT2A, RB1, PTEN
Column: oncotarget-06-39865-s002.xlsx-S9-Unnamed_5
Caption: those criteria, we identified 1,931 lncRNAs that represent the potentially relevant lncRNAs in EEC (**Supplementary Table 1**)

Paper: PMC4741866
